Gene lists read by software from the paper's tables and supplementary files (Rummagene). Names were converted to human gene symbols, whatever the organism studied; row order is not kept.

Genes (8): ATP5PF, F10, F2, F3, F5, F7, F8, F9
Column: v1.xml-Table_4-F

Paper: PMC13702298
